Paper: PMC6883363
Source: Rummagene, which extracts columns of genes from supplementary tables. Genes are given as human symbols even where the study used another organism, and not in the table's order.

Column: Supplementary_Materials.docx-0-ANAPC2
Caption: Supplementary_Materials - Assessment of Genomic Instability in Medical Workers Exposed to Chronic Low-Dose X-Rays in Northern China  Click here for additional data file
Genes (10): AURKB, CCNA2, RBBP8, MRE11, RAD1, MCM2, CDKN3, RB1, CCNC, CDK7

Column: Supplementary_Materials.docx-0-CCND1
Caption: Supplementary_Materials - Assessment of Genomic Instability in Medical Workers Exposed to Chronic Low-Dose X-Rays in Northern China  Click here for additional data file
Genes (10): CCNB2, CCNG2, RAD51, CCNB1, TP53, CDK8, GADD45A, CUL1, CDKN2A, MCM3

Column: Supplementary_Materials.docx-0-CCNE1
Caption: Supplementary_Materials - Assessment of Genomic Instability in Medical Workers Exposed to Chronic Low-Dose X-Rays in Northern China  Click here for additional data file
Genes (9): HUS1, MKI67, MCM4, CDKN2B, CCNG1, CCNF, CUL2, CKS1B, STMN1

Column: Supplementary_Materials.docx-0-CDC25A
Caption: Supplementary_Materials - Assessment of Genomic Instability in Medical Workers Exposed to Chronic Low-Dose X-Rays in Northern China  Click here for additional data file
Genes (9): CCND2, CUL3, CDC25C, ATM, MCM5, CCNH, BCL2, CKS2, KNTC1

Column: Supplementary_Materials.docx-0-CDC34
Caption: Supplementary_Materials - Assessment of Genomic Instability in Medical Workers Exposed to Chronic Low-Dose X-Rays in Northern China  Click here for additional data file
Genes (9): GTSE1, CCND3, WEE1, CCNT1, E2F4, E2F1, ATR, CHEK1, MAD2L1

Column: Supplementary_Materials.docx-0-CDK4
Caption: Supplementary_Materials - Assessment of Genomic Instability in Medical Workers Exposed to Chronic Low-Dose X-Rays in Northern China  Click here for additional data file
Genes (9): CDK1, MAD2L2, TFDP2, SKP2, AURKA, KPNA2, CHEK2, TFDP1, BRCA1

Column: Supplementary_Materials.docx-0-CDK6
Caption: Supplementary_Materials - Assessment of Genomic Instability in Medical Workers Exposed to Chronic Low-Dose X-Rays in Northern China  Click here for additional data file
Genes (9): MDM2, CDC16, ABL1, MNAT1, CDK5R1, RAD17, BCCIP, CDK2, BRCA2

Column: Supplementary_Materials.docx-0-CDKN1B
Caption: Supplementary_Materials - Assessment of Genomic Instability in Medical Workers Exposed to Chronic Low-Dose X-Rays in Northern China  Click here for additional data file
Genes (9): CDK5RAP1, NBN, RAD9A, CDKN1A, BIRC5, CDC6, CDC20, CASP3, SERTAD1
